Paper: PMC11368042
Gene lists read by software from the paper's tables and supplementary files (Rummagene). Names were converted to human gene symbols, whatever the organism studied; row order is not kept.

Column: fphar-15-1367417.nxml-TABLE_1-Target
Genes (15): AKT1, BCL2L1, CASP3, EGFR, EP300, ESR1, IGF1, MAPK1, MAPK8, PIK3CA, PTK2, PTPN11, RHOA, SRC, STAT3
